Gene lists read by software from the paper's tables and supplementary files (Rummagene). Names were converted to human gene symbols, whatever the organism studied; row order is not kept.

Genes (10): CCL11, CCL3, CCL5, IL13, IL15, IL17A, IL2, IL4, IL5, IL6
Column: opth-7-1291.nxml--Cytokine
Caption: a statistically significantly higher concentration of ten cytokines on day 1 of Phase I (**Table 1**)  Statistical analysis of tear cytokine concentration changes from baselinePhase I day 1 (RNF)CCL3CCL5CCL11GM-CSFIFN-γIL-2IL-4IL-5IL-6IL-13IL-15IL-17PDGF-BBTNF-α

Paper: PMC3700914
